Paper: PMC11674994
Source: Rummagene, which extracts columns of genes from supplementary tables. Genes are given as human symbols even where the study used another organism, and not in the table's order.

Column: APHA-241-e14245.nxml-TABLE_1-Primary_antibodies
Genes (5): AIF1 BEST1 CSPG4 SLC17A7 SLC32A1
